Source: Rummagene, which extracts columns of genes from supplementary tables. Genes are given as human symbols even where the study used another organism, and not in the table's order.

Genes (31): ABCG1 ACAD11 ARMC9 B3GNT5 C3orf52 CMSS1 DCAF17 DCBLD2 EFHB ERG GOLGB1 GPR149 KRTAP24-1 LMLN MECOM MUC20 MUC4 PROS1 RIF1 RUBCN SCAF4 SI SLC40A1 SP110 SST STK36 TRPM2 TTLL4 UMODL1 ZBTB38 ZRANB3
Column: molce-38-5-466-supplementary.pdf-0-Unnamed_1
Caption: SNPs, 951 nsSNPs and 453 nsSNPs were population specific for HAN and YAN, respectively (**Supplementary Tables S1 and S2**)

Genes (23): ABCA4 ADAMTSL4 ARHGAP30 CD1A CD1E CRYBG2 DPYD GPATCH4 ITLN2 IVL MCOLN3 MEF2D MINDY1 NOTCH2 PI4KB PLA2G2A SDC3 SEMA6C TDRD10 TDRKH TSTD1 UBE2U ZNF683
Column: molce-38-5-466-supplementary.pdf-1-YARS
Caption: SNPs, 951 nsSNPs and 453 nsSNPs were population specific for HAN and YAN, respectively (**Supplementary Tables S1 and S2**)

Genes (26): ADGRL3 AMDHD1 DDX47 DENND5B E2F7 FAU FBLN1 FRAS1 GNPTAB HELQ KLRC1 MEPE MNX1 NCAPG2 NOM1 PRICKLE1 RASSF9 RIMKLB RXYLT1 SEPSECS SHROOM3 SIRAL2 SLC15A5 THAP9 TIMELESS TROAP
Column: molce-38-5-466-supplementary.pdf-3-AGAP3
Caption: SNPs, 951 nsSNPs and 453 nsSNPs were population specific for HAN and YAN, respectively (**Supplementary Tables S1 and S2**)

Genes (11): ACO1 ADGRV1 FOCAD GPR151 MAMDC2 MYOZ3 PCDHA11 PCDHA13 PCDHA3 PCDHA5 PPARGC1B
Column: molce-38-5-466-supplementary.pdf-5-PCDHA3
Caption: SNPs, 951 nsSNPs and 453 nsSNPs were population specific for HAN and YAN, respectively (**Supplementary Tables S1 and S2**)

Genes (25): CCDC180 CDK5RAP2 CILP CLN6 CMYA5 CTSL DAPK1 DDO ENPP1 GALNT12 GJA10 HABP4 IBTK IYD NOX5 OR6J1 PLG PTPDC1 RFX6 RNASET2 ROR2 SIMC1 SMPDL3A TBC1D2 TRAF3IP2
Column: molce-38-5-466-supplementary.pdf-6-TMC1
Caption: SNPs, 951 nsSNPs and 453 nsSNPs were population specific for HAN and YAN, respectively (**Supplementary Tables S1 and S2**)

Genes (29): AFF3 AKAP5 CCDC198 DYSF FOXN3 ITGB1BP1 KIAA0586 KLF11 MAP4K4 MERTK NCOA1 NRDE2 OR6J1 PARP2 PLEKHH1 PROX2 PRTG RANBP2 RETSAT SFXN5 SLC12A1 SLC35F4 SMYD1 SPATA31H1 SPTB SPTBN5 SYNE2 VCPKMT ZC2HC1C
Column: molce-38-5-466-supplementary.pdf-7-OR6J1
Caption: SNPs, 951 nsSNPs and 453 nsSNPs were population specific for HAN and YAN, respectively (**Supplementary Tables S1 and S2**)

Genes (19): ABL1 C10orf67 C1QTNF9 CUBN EXD3 FREM2 GOLGA1 GTF3C4 LAMC3 PARP4 PCSK2 PMPCA RC3H2 SEC16A SKIDA1 SLC24A3 SLC27A4 UPF3A ZBTB43
Column: molce-38-5-466-supplementary.pdf-8-LHX6
Caption: SNPs, 951 nsSNPs and 453 nsSNPs were population specific for HAN and YAN, respectively (**Supplementary Tables S1 and S2**)

Genes (16): BPIFB4 CA1 CA2 CCN4 COL20A1 CPA6 GALNT18 GSDMC MPZL3 NAPRT PEDS1 PI3 PRELID3B RIMS2 SERPINB6 SLC26A7
Column: molce-38-5-466-supplementary.pdf-9-RTEL1
Caption: SNPs, 951 nsSNPs and 453 nsSNPs were population specific for HAN and YAN, respectively (**Supplementary Tables S1 and S2**)

Genes (21): ASPM BATF3 BRINP3 CD46 CFH FMO3 GARIN4 HMCN1 IARS2 KDM5B LAMB3 MIA3 NIBAN1 OR6Q1 PLEKHG5 PRG3 PRG4 RO60 SELP SPEN TAS1R1
Column: molce-38-5-466-supplementary.pdf-11-ENSBTAG00000027275
Caption: SNPs, 951 nsSNPs and 453 nsSNPs were population specific for HAN and YAN, respectively (**Supplementary Tables S1 and S2**)

Genes (18): ADGRD1 ASPM CDH13 DHX37 FNIP2 GSTT1 HORMAD2 HSPA4L LRBA MMAB NUDT6 PDPR PLK4 PRAME SLC5A4 SPRY1 TBC1D9 TCTN2
Column: molce-38-5-466-supplementary.pdf-12-ASPM
Caption: SNPs, 951 nsSNPs and 453 nsSNPs were population specific for HAN and YAN, respectively (**Supplementary Tables S1 and S2**)

Genes (16): ALDH16A1 CD22 FCGBP GPATCH1 HAUS5 LTBP4 LYPD3 PINLYP PROSER3 RHPN2 STXBP4 ZBTB32 ZFHX3 ZNF134 ZNF583 ZNF845
Column: molce-38-5-466-supplementary.pdf-13-GPT2
Caption: SNPs, 951 nsSNPs and 453 nsSNPs were population specific for HAN and YAN, respectively (**Supplementary Tables S1 and S2**)

Genes (28): ALOX15B BDP1 DHX58 EFCAB5 FAM169A GLOD4 GOSR1 HDAC5 HELZ HID1 KIF19 KRT24 KRT36 MYH13 PER1 RPA1 SCARF1 SLIT3 SMG6 SMYD4 SPATA22 SYNRG TEX2 TMC8 TNFSF12 WDR45B WDR81 ZZEF1
Column: molce-38-5-466-supplementary.pdf-14-MTMR4
Caption: SNPs, 951 nsSNPs and 453 nsSNPs were population specific for HAN and YAN, respectively (**Supplementary Tables S1 and S2**)

Genes (28): ACAD9 BSN C7 CFAP92 CLBA1 CPLANE1 DDX24 DGLUCY DNAH1 DST FANCD2 FYCO1 GRIP2 HEMK1 LYZL4 MROH2B MYO10 PRKCD RHCG SCAP SCN11A SCN5A SLC25A26 SLC38A3 STAB1 SUSD5 TICRR TNFAIP2
Column: molce-38-5-466-supplementary.pdf-15-MAP3K1
Caption: SNPs, 951 nsSNPs and 453 nsSNPs were population specific for HAN and YAN, respectively (**Supplementary Tables S1 and S2**)

Genes (25): ADGRF1 APOBR CCDC78 CHTF18 CPPED1 DSEL DXO HSPA1A ITGAD LAMA3 NQO2 POLI POM121L2 RIPOR2 SERPINB4 SERPINB7 SKIC2 SLC35D4 SLX4 SNX29 STUB1 TBC1D7 WDR7 ZFP57 ZNF629
Column: molce-38-5-466-supplementary.pdf-16-UBR2
Caption: SNPs, 951 nsSNPs and 453 nsSNPs were population specific for HAN and YAN, respectively (**Supplementary Tables S1 and S2**)

Genes (30): ABCC2 ALKBH4 ASMTL BAIAP2L1 COL17A1 CPXM2 CSMD1 CTNNA3 CYP17A1 DNMBP F11 FAM13C GHITM GRID2IP HPS1 LIPJ LIPK LRRC27 MYOZ1 NAALAD2 OXSM PCNX2 R3HCC1L REEP3 RET TLL2 TRIM43 ZNF12 ZNF37A ZNF705A
Column: molce-38-5-466-supplementary.pdf-17-CRCP
Caption: SNPs, 951 nsSNPs and 453 nsSNPs were population specific for HAN and YAN, respectively (**Supplementary Tables S1 and S2**)

Genes (16): ACRV1 AFF2 ATG2A MT-CO1 MT-ND2 MUS81 RAB1B RASGRP2 RBMX2 ROBO4 SNX32 SPTBN2 SRPX2 TENM4 TMEM18 TNMD
Column: molce-38-5-466-supplementary.pdf-18-ENSBTAG00000038209
Caption: SNPs, 951 nsSNPs and 453 nsSNPs were population specific for HAN and YAN, respectively (**Supplementary Tables S1 and S2**)

Genes (23): ABCA4 ADAMTSL4 CD1A CELA3B CYP4A22 ERG FSIP2 GIGYF2 IGSF10 IQCC KCNH8 LEPR MACF1 MINDY1 OCA2 PI4KB PLA2G2A PPT1 STK39 TTC39A TTLL7 TTN ZRANB3
Column: molce-38-5-466-supplementary.pdf-20-Unnamed_1
Caption: SNPs, 951 nsSNPs and 453 nsSNPs were population specific for HAN and YAN, respectively (**Supplementary Tables S1 and S2**)

Genes (14): CALHM6 CNTRL COL23A1 DAPK1 FAM13B GALNT12 GJA10 LAMA2 LCA5 PHF3 PLIN4 ROS1 SLC4A9 WNT8A
Column: molce-38-5-466-supplementary.pdf-22-ENSBTAG00000046423
Caption: SNPs, 951 nsSNPs and 453 nsSNPs were population specific for HAN and YAN, respectively (**Supplementary Tables S1 and S2**)

Genes (28): ADAMTS13 ADGRF3 AHI1 BHMT2 CLDN20 DYSF FOXN3 GMEB2 IYD KIAA0586 LPIN1 NCOA1 NOL10 OR4K14 PCSK2 PHF10 PLG SEMA6D SETDB2 SIGLEC1 SKIDA1 SMYD1 SPATA31H1 SYNE2 TASOR2 TEX9 ZNF609 ZNF831
Column: molce-38-5-466-supplementary.pdf-23-ENSBTAG00000026548
Caption: SNPs, 951 nsSNPs and 453 nsSNPs were population specific for HAN and YAN, respectively (**Supplementary Tables S1 and S2**)

Genes (17): CA1 CPA6 FHIP1B NAPRT NFATC2 OR2AG1 OR56B4 PFDN4 PGR RIC3 RIMS2 SERPINB6 TOMM34 TRAPPC9 TRIM5 ZC3H3 ZHX3
Column: molce-38-5-466-supplementary.pdf-24-SLMO2
Caption: SNPs, 951 nsSNPs and 453 nsSNPs were population specific for HAN and YAN, respectively (**Supplementary Tables S1 and S2**)

Genes (16): ASPM BLZF1 CEACAM20 ETNK2 HSPA4L HYDIN ITPKB KIAA1614 KISS1 MIA3 PRR14L SFI1 TMEM82 ZNF10 ZNF134 ZNF845
Column: molce-38-5-466-supplementary.pdf-25-TRIM5
Caption: SNPs, 951 nsSNPs and 453 nsSNPs were population specific for HAN and YAN, respectively (**Supplementary Tables S1 and S2**)

Genes (26): CLMN DAXX DNAH1 DST ENGASE FANCE GLOD4 GRM7 HEMK1 HSPA1A KIF19 KRT12 LYZL4 MYADML2 PKHD1 PRKCD PRSS50 SECTM1 SEMA7A SMG6 STK10 TMC8 TNFAIP2 UQCC2 WDR45B ZZEF1
Column: molce-38-5-466-supplementary.pdf-26-MTMR4
Caption: SNPs, 951 nsSNPs and 453 nsSNPs were population specific for HAN and YAN, respectively (**Supplementary Tables S1 and S2**)

Genes (22): ABCC2 ABCC6 ALKBH4 CRCP CYP17A1 DSC3 H2BC21 HAUS1 KCNK18 MDC1 MTMR7 NID1 NQO2 NYAP1 PAOX PCNX2 PRKG1 PURG RNF216 SLC35D4 STUB1 ZCWPW1
Column: molce-38-5-466-supplementary.pdf-27-BAT4
Caption: SNPs, 951 nsSNPs and 453 nsSNPs were population specific for HAN and YAN, respectively (**Supplementary Tables S1 and S2**)

Genes (14): ATG2A CDON IRF2BP1 LRP5 MT-CO1 MT-CO2 MT-ND2 NID1 PLCXD1 RBMX2 SRPX2 SYTL2 THRSP TNFRSF10A
Column: molce-38-5-466-supplementary.pdf-28-NID1
Caption: SNPs, 951 nsSNPs and 453 nsSNPs were population specific for HAN and YAN, respectively (**Supplementary Tables S1 and S2**)

Genes (5): HSPA13 NRIP1 PPP1CA SAMSN1 USP25
Column: molce-38-5-466-supplementary.pdf-35-Unnamed_0; molce-38-5-466-supplementary.pdf-704-Unnamed_0
Caption: SNPs, 951 nsSNPs and 453 nsSNPs were population specific for HAN and YAN, respectively (**Supplementary Tables S1 and S2**)

Genes (9): BBX CCDC54 CD47 DZIP3 IFT57 MORC1 MYH15 RPL10 TRAT1
Column: molce-38-5-466-supplementary.pdf-43-Unnamed_0; molce-38-5-466-supplementary.pdf-712-CBLB
Caption: SNPs, 951 nsSNPs and 453 nsSNPs were population specific for HAN and YAN, respectively (**Supplementary Tables S1 and S2**)

Genes (8): CCDC50 CLDN1 GMNC IL1RAP MB21D2 P3H2 TP63 TPRG1
Column: molce-38-5-466-supplementary.pdf-49-Unnamed_0
Caption: SNPs, 951 nsSNPs and 453 nsSNPs were population specific for HAN and YAN, respectively (**Supplementary Tables S1 and S2**)

Genes (6): PLOD2 PLSCR1 PLSCR2 PLSCR4 PLSCR5 SLC9A9
Column: molce-38-5-466-supplementary.pdf-61-Unnamed_0
Caption: SNPs, 951 nsSNPs and 453 nsSNPs were population specific for HAN and YAN, respectively (**Supplementary Tables S1 and S2**)

Genes (7): CALCRL COL3A1 FSIP2 GULP1 ITGAV ZC3H15 ZSWIM2
Column: molce-38-5-466-supplementary.pdf-72-COL3A1_COL5A2
Caption: SNPs, 951 nsSNPs and 453 nsSNPs were population specific for HAN and YAN, respectively (**Supplementary Tables S1 and S2**)

Genes (7): CCDC141 CWC22 OSBPL6 PDE11A SESTD1 TTN UBE2E3
Column: molce-38-5-466-supplementary.pdf-74-ITGA4
Caption: SNPs, 951 nsSNPs and 453 nsSNPs were population specific for HAN and YAN, respectively (**Supplementary Tables S1 and S2**)

Genes (6): ACVR1 GALNT13 GPD2 KCNJ3 NR4A2 RPRM
Column: molce-38-5-466-supplementary.pdf-80-ERMN_GALNT5
Caption: SNPs, 951 nsSNPs and 453 nsSNPs were population specific for HAN and YAN, respectively (**Supplementary Tables S1 and S2**)

Genes (8): ACVR2A EPC2 KIF5C LYPD6B MBD5 ORC4 PTMA SNRPD1
Column: molce-38-5-466-supplementary.pdf-82-LYPD6
Caption: SNPs, 951 nsSNPs and 453 nsSNPs were population specific for HAN and YAN, respectively (**Supplementary Tables S1 and S2**)

Genes (6): ACTR3 GPR39 MGAT5 NCKAP5 SLC35F5 TMEM163
Column: molce-38-5-466-supplementary.pdf-86-ACMSD_CCNT2_MAP3K19
Caption: SNPs, 951 nsSNPs and 453 nsSNPs were population specific for HAN and YAN, respectively (**Supplementary Tables S1 and S2**)

Genes (6): CAVIN2 GLS GYPC MYO1B NABP1 TMEFF2
Column: molce-38-5-466-supplementary.pdf-90-Unnamed_0; molce-38-5-466-supplementary.pdf-759-CNTNAP5
Caption: SNPs, 951 nsSNPs and 453 nsSNPs were population specific for HAN and YAN, respectively (**Supplementary Tables S1 and S2**)

Genes (11): ACSL3 AP1S3 CUL3 DOCK10 EPHA4 FAM124B KCNE4 PAX3 SCG2 SERPINE2 SGPP2
Column: molce-38-5-466-supplementary.pdf-98-Unnamed_0
Caption: SNPs, 951 nsSNPs and 453 nsSNPs were population specific for HAN and YAN, respectively (**Supplementary Tables S1 and S2**)

Genes (10): ABCA4 ABCD3 ALG14 ARHGAP29 BCAR3 DPYD F3 PTBP2 RWDD3 SLC44A3
Column: molce-38-5-466-supplementary.pdf-118-DPYD
Caption: SNPs, 951 nsSNPs and 453 nsSNPs were population specific for HAN and YAN, respectively (**Supplementary Tables S1 and S2**)

Genes (8): ARL4A GLCCI1 ICA1 NXPH1 PHF14 SCIN THSD7A TMEM106B
Column: molce-38-5-466-supplementary.pdf-142-Unnamed_0; molce-38-5-466-supplementary.pdf-812-Unnamed_0
Caption: SNPs, 951 nsSNPs and 453 nsSNPs were population specific for HAN and YAN, respectively (**Supplementary Tables S1 and S2**)

Genes (5): AGMO CRPPA DGKB ETV1 MEOX2
Column: molce-38-5-466-supplementary.pdf-143-Unnamed_0; molce-38-5-466-supplementary.pdf-813-Unnamed_0
Caption: SNPs, 951 nsSNPs and 453 nsSNPs were population specific for HAN and YAN, respectively (**Supplementary Tables S1 and S2**)

Genes (6): CACNA2D1 CD36 HGF PCLO SEMA3C SEMA3E
Column: molce-38-5-466-supplementary.pdf-147-SEMA3A
Caption: SNPs, 951 nsSNPs and 453 nsSNPs were population specific for HAN and YAN, respectively (**Supplementary Tables S1 and S2**)

Genes (7): AASS CADPS2 CPED1 FAM3C KCND2 PTPRZ1 TSPAN12
Column: molce-38-5-466-supplementary.pdf-159-Unnamed_0; molce-38-5-466-supplementary.pdf-829-Unnamed_0
Caption: SNPs, 951 nsSNPs and 453 nsSNPs were population specific for HAN and YAN, respectively (**Supplementary Tables S1 and S2**)

Genes (7): E2F7 NAV3 OTOGL PAWR PPP1R12A PTPRQ SYT1
Column: molce-38-5-466-supplementary.pdf-171-E2F7
Caption: SNPs, 951 nsSNPs and 453 nsSNPs were population specific for HAN and YAN, respectively (**Supplementary Tables S1 and S2**)

Genes (6): ACSS3 LIN7A METTL25 PPFIA2 TMA7 TMTC2
Column: molce-38-5-466-supplementary.pdf-172-LIN7A
Caption: SNPs, 951 nsSNPs and 453 nsSNPs were population specific for HAN and YAN, respectively (**Supplementary Tables S1 and S2**)

Genes (7): ALX1 KITLG LRRIQ1 MGAT4C RASSF9 SLC6A15 TMTC3
Column: molce-38-5-466-supplementary.pdf-173-Unnamed_0
Caption: SNPs, 951 nsSNPs and 453 nsSNPs were population specific for HAN and YAN, respectively (**Supplementary Tables S1 and S2**)

Genes (10): ANO6 ARID2 DBX2 NELL2 PCED1B RPAP3 SLC38A1 SLC38A2 SLC38A4 TMEM117
Column: molce-38-5-466-supplementary.pdf-178-ENDOU_RAPGEF3_RPAP3
Caption: SNPs, 951 nsSNPs and 453 nsSNPs were population specific for HAN and YAN, respectively (**Supplementary Tables S1 and S2**)

Genes (5): ARSJ CAMK2D NDST4 TRAM1L1 UGT8
Column: molce-38-5-466-supplementary.pdf-204-Unnamed_0
Caption: SNPs, 951 nsSNPs and 453 nsSNPs were population specific for HAN and YAN, respectively (**Supplementary Tables S1 and S2**)

Genes (9): BANK1 CENPE CXXC4 MANBA NFKB1 PPP3CA SLC39A8 TACR3 TET2
Column: molce-38-5-466-supplementary.pdf-207-PPA2_TET2
Caption: SNPs, 951 nsSNPs and 453 nsSNPs were population specific for HAN and YAN, respectively (**Supplementary Tables S1 and S2**)

Genes (7): ATOH1 BMPR1B HPGDS PDHA2 PDLIM5 SMARCAD1 UNC5C
Column: molce-38-5-466-supplementary.pdf-209-Unnamed_0
Caption: SNPs, 951 nsSNPs and 453 nsSNPs were population specific for HAN and YAN, respectively (**Supplementary Tables S1 and S2**)

Genes (10): ADAMTS19 C5orf63 CHSY3 CTXN3 FBN2 ISOC1 MEGF10 PRRC1 SLC12A2 SLC27A6
Column: molce-38-5-466-supplementary.pdf-240-Unnamed_0
Caption: SNPs, 951 nsSNPs and 453 nsSNPs were population specific for HAN and YAN, respectively (**Supplementary Tables S1 and S2**)

Genes (5): CCNG1 GABRA1 GABRA6 GABRG2 MAT2B
Column: molce-38-5-466-supplementary.pdf-254-GABRB2
Caption: SNPs, 951 nsSNPs and 453 nsSNPs were population specific for HAN and YAN, respectively (**Supplementary Tables S1 and S2**)

Genes (10): AADAT ANXA10 MAN2A1 MFAP3L NEK1 PALLD SH3RF1 SLC25A46 SLC71A2 TMEM232
Column: molce-38-5-466-supplementary.pdf-263-PJA2
Caption: SNPs, 951 nsSNPs and 453 nsSNPs were population specific for HAN and YAN, respectively (**Supplementary Tables S1 and S2**)

Genes (5): CDKN2B DMRTA1 ELAVL2 IZUMO3 TUSC1
Column: molce-38-5-466-supplementary.pdf-268-Unnamed_0
Caption: SNPs, 951 nsSNPs and 453 nsSNPs were population specific for HAN and YAN, respectively (**Supplementary Tables S1 and S2**)

Genes (8): CCDC171 FREM1 LURAP1L MPDZ NFIB TTC39B TYRP1 ZDHHC21
Column: molce-38-5-466-supplementary.pdf-271-CCDC171
Caption: SNPs, 951 nsSNPs and 453 nsSNPs were population specific for HAN and YAN, respectively (**Supplementary Tables S1 and S2**)

Genes (8): DMRT1 DMRT2 GLIS3 KANK1 PUM3 RFX3 SMARCA2 VLDLR
Column: molce-38-5-466-supplementary.pdf-274-SLC1A1_ENSBTAG00000046687
Caption: SNPs, 951 nsSNPs and 453 nsSNPs were population specific for HAN and YAN, respectively (**Supplementary Tables S1 and S2**)

Genes (9): CEP78 FOXB2 GCNT1 GNAQ PCSK5 PRUNE2 PSAT1 RAN TLE4
Column: molce-38-5-466-supplementary.pdf-277-Unnamed_0
Caption: SNPs, 951 nsSNPs and 453 nsSNPs were population specific for HAN and YAN, respectively (**Supplementary Tables S1 and S2**)

Genes (7): AGTPBP1 DAPK1 GAS1 NAA35 NTRK2 SLC28A3 TUT7
Column: molce-38-5-466-supplementary.pdf-284-GKAP1_UBQLN1
Caption: SNPs, 951 nsSNPs and 453 nsSNPs were population specific for HAN and YAN, respectively (**Supplementary Tables S1 and S2**)

Genes (9): ADGRB3 B3GAT2 COL19A1 COL9A1 FAM135A LMBRD1 OGFRL1 RIMS1 SMAP1
Column: molce-38-5-466-supplementary.pdf-295-BAI3
Caption: SNPs, 951 nsSNPs and 453 nsSNPs were population specific for HAN and YAN, respectively (**Supplementary Tables S1 and S2**)

Genes (6): ELOVL4 HMGN3 HTR1B LCA5 PHIP SH3BGRL2
Column: molce-38-5-466-supplementary.pdf-297-Unnamed_0
Caption: SNPs, 951 nsSNPs and 453 nsSNPs were population specific for HAN and YAN, respectively (**Supplementary Tables S1 and S2**)

Genes (9): FHL5 FUT9 GPR63 KLHL32 MANEA MMS22L NDUFAF4 POU3F2 UFL1
Column: molce-38-5-466-supplementary.pdf-306-FBXL4_POU3F2
Caption: SNPs, 951 nsSNPs and 453 nsSNPs were population specific for HAN and YAN, respectively (**Supplementary Tables S1 and S2**)

Genes (12): AKAP7 ARG1 ARHGAP18 CCN2 ENPP3 EPB41L2 L3MBTL3 LAMA2 MOXD1 PTPRK SAMD3 TMEM200A
Column: molce-38-5-466-supplementary.pdf-310-PTPRK
Caption: SNPs, 951 nsSNPs and 453 nsSNPs were population specific for HAN and YAN, respectively (**Supplementary Tables S1 and S2**)

Genes (8): ADGRG6 AIG1 HIVEP2 NMBR PHACTR2 SF3B5 STX11 VTA1
Column: molce-38-5-466-supplementary.pdf-313-Unnamed_0
Caption: SNPs, 951 nsSNPs and 453 nsSNPs were population specific for HAN and YAN, respectively (**Supplementary Tables S1 and S2**)

Genes (5): CCDC85A EFEMP1 FANCL PNPT1 VRK2
Column: molce-38-5-466-supplementary.pdf-359-PNPT1_SMEK2
Caption: SNPs, 951 nsSNPs and 453 nsSNPs were population specific for HAN and YAN, respectively (**Supplementary Tables S1 and S2**)

Genes (8): B3GNT2 COMMD1 EHBP1 FAM161A LRRTM4 TMEM17 USP34 XPO1
Column: molce-38-5-466-supplementary.pdf-364-Unnamed_0
Caption: SNPs, 951 nsSNPs and 453 nsSNPs were population specific for HAN and YAN, respectively (**Supplementary Tables S1 and S2**)

Genes (7): CYRIA DDX1 LRATD1 MYCN NBAS RAD51AP2 VSNL1
Column: molce-38-5-466-supplementary.pdf-370-GEN1_MSGN1
Caption: SNPs, 951 nsSNPs and 453 nsSNPs were population specific for HAN and YAN, respectively (**Supplementary Tables S1 and S2**)

Genes (5): DACH1 KLF12 KLF5 MZT1 PIBF1
Column: molce-38-5-466-supplementary.pdf-389-Unnamed_0
Caption: SNPs, 951 nsSNPs and 453 nsSNPs were population specific for HAN and YAN, respectively (**Supplementary Tables S1 and S2**)

Genes (7): COL4A1 COL4A2 EFNB2 IRS2 MYO16 NALF1 TNFSF13B
Column: molce-38-5-466-supplementary.pdf-399-Unnamed_0
Caption: SNPs, 951 nsSNPs and 453 nsSNPs were population specific for HAN and YAN, respectively (**Supplementary Tables S1 and S2**)

Genes (10): ANKEF1 BTBD3 JAG1 MKKS MRPL33 PAK5 PLCB4 SLX4IP SNAP25 SRY
Column: molce-38-5-466-supplementary.pdf-401-Unnamed_0
Caption: SNPs, 951 nsSNPs and 453 nsSNPs were population specific for HAN and YAN, respectively (**Supplementary Tables S1 and S2**)

Genes (14): ARHGAP12 EPC1 JCAD KIF5B LYZL1 MAP3K8 MKX MPP7 MTPAP ODAD2 SVIL WAC ZEB1 ZNF438
Column: molce-38-5-466-supplementary.pdf-409-CACNB2_ENSBTAG00000022003
Caption: SNPs, 951 nsSNPs and 453 nsSNPs were population specific for HAN and YAN, respectively (**Supplementary Tables S1 and S2**)

Genes (6): BCAS1 CBLN4 DOK5 TSHZ2 ZFP64 ZNF217
Column: molce-38-5-466-supplementary.pdf-422-ZFP64; molce-38-5-466-supplementary.pdf-1095-ZFP64
Caption: SNPs, 951 nsSNPs and 453 nsSNPs were population specific for HAN and YAN, respectively (**Supplementary Tables S1 and S2**)

Genes (7): ASPH CA8 CHD7 CLVS1 RAB2A TOX YTHDF3
Column: molce-38-5-466-supplementary.pdf-430-TOX
Caption: SNPs, 951 nsSNPs and 453 nsSNPs were population specific for HAN and YAN, respectively (**Supplementary Tables S1 and S2**)

Genes (10): CRISPLD1 GDAP1 HNF4G JPH1 LY96 PEX2 PI15 STAU2 UBE2W ZFHX4
Column: molce-38-5-466-supplementary.pdf-433-SBSPON_ENSBTAG00000037470
Caption: SNPs, 951 nsSNPs and 453 nsSNPs were population specific for HAN and YAN, respectively (**Supplementary Tables S1 and S2**)

Paper: PMC4443289 (part 1 of 2)
